Paper: PMC8800246 (part 2 of 3)
Gene lists read by software from the paper's tables and supplementary files (Rummagene). Names were converted to human gene symbols, whatever the organism studied; row order is not kept.

Column: 13287_2022_2726_MOESM4_ESM.xls-Additional_file_4-Ensembl_ID
Caption: profile at different time phases during the osteogenic differentiation of BMSCs, we analyzed the GSE8061**4**  Additional file 4. The data of differentially expressed genes (DEGs) in osteogenic differentiation of MSC at 3d with that at 0 h. the result identified 1793 DEGs in this group
Genes (1758): BASP1, MMP2, HS1BP3, PARM1, P4HTM, SBDS, MRPL12, SNRPA, SH3RF3, NUP153, TSPAN13, CFD, FAHD1, TMSB15A, DPH5, RHOBTB3, MID1, GTF3A, FBXO5, GJA1, PPP1R3C, BORA, RPS15, CLPTM1, TSC22D3, DCUN1D5, LMO4, MBNL2, WDR41, VBP1, PCNA, CHIC2, MAP3K7CL, MAP2K2, INF2, DEPDC1, CCT8, ECH1, POC1A, RNF19A, ST6GAL1, DCUN1D4, NFIA, ZFP90, MRPL3, MGRN1, STX1A, C1QTNF5, ANKRD33, FASTKD2, BCAR1, ZNF277, C5, C1orf198, SMG1, SH3RF1, SACK1D, DIXDC1, SNAI2, HLA-DMA, FIGNL1, TFDP1, BMP6, FBLN5, SEPTIN4, WTIP, SPRY2, HEXB, MAOA, FKBP1A, TMEM184B, SLC20A1, MAZ, VCF1, NFKBIA, MSH6, SAYSD1, WFDC1, KRT81, EVI2A, FNDC1, GTPBP4, RAB13, PDK3, RASA1, SDCBP, SPATA20, TNFRSF12A, KLHL24, NRP2, SAP18, SEPTIN5, ADHFE1, BBS1, NCALD, PLAAT3, KCNK2, RNF103, SERPINE1, MGMT, AK5, RFC5, COL11A1, ABHD17C, PSME2, ERRFI1, PURB, KIF20B, SLC9A7, APOD, ARL4C, TSPAN3, EPB41L5, AGTR1, LYPD6, CNN1, SLX9, ABHD14A, CYB561A3, FCGRT, MPLKIP, APOL3, MME, ADAP1, CYP27A1, EBNA1BP2, PRR7, DCUN1D3, MAPK7, TPI1, ANXA10, LDAF1, MLF2, IFITM3, LSM3, USP1, MCM7, LEP, FNBP1L, RPS27A, PFKP, CTNNB1, FRZB, CUEDC1, ABHD14B, SLC44A2, HSPB7, KIF23, ASPM, BUB3, REXO2, ZMIZ1, ERCC6L, SELENBP1, BRIX1, MZT1, LOXL3, TMEM119, PALM, NCAPD2, NAV1, OPTN, THOC3, RGS4, PTX3, TMBIM1, SETD1A, UROS, SLC25A42, PDGFRL, OPN3, PBK, COLGALT2, CCDC86, SLC22A23, FOXN3, RTL6, MELK, TCEAL9, KIF11, STOM, TFB2M, CA12, CCDC102A, CREG1, KNTC1, UBE2F, UBP1, FOXC1, IRS2, MCM3, DAAM2, MMP28, PNP, GABARAPL1, PTGIS, ARHGEF6, TMEM106C, CPQ, FZD7, PLPP4, HSPD1, NEK7, TMTC1, DDIT4, DDX39A, PTH1R, SESN1, ACSL4, EVA1A, MET, CHURC1, CMC2, MAPK8IP3, PLAC9, PTN, TRAK2, MACIR, FGD1, GFPT2, CHPF2, FOXO1, DUSP23, COL7A1, EVI5L, MNS1, MCUB, CABLES1, SHB, PKNOX1, PFDN5, RSPO1, NUMA1, TGM2, PPP1CB, KCNMB1, ARHGEF19, RAVER2, TRIP13, KLK1, LDHA, COA5, GBE1, DNAJC15, PARPBP, FRMD6, FERMT2, SLIT2, SRRT, TRAPPC1, CHTF18, SLC27A3, MSANTD3, IL7R, CDKN3, RPP40, UBAP2L, ELANE, PGAM1, LPAR1, EXOSC3, GPNMB, PLCD1, NME1, KCNJ2, NUP88, CEBPD, CKAP2L, IGFBP2, UQCR10, MYO1C, DIAPH3, SSH2, FLOT2, MEDAG, TYMS, CENPE, CKS2, CCNA2, PMP22, MAP1LC3A, DUSP1, TUBA1C, PDGFC, ODC1, PABIR2, MOK, NPC1, XPO1, PISD, GPAT3, POLA2, LRRC1, PDE8A, CDC25B, PTPRM, FGF5, GTF2F2, GTF3C1, NHS, NPAS1, ALDH6A1, SPRY1, PDCD4, HDGFL2, NBPF9, RFC4, TCTN1, ABL1, AKR1B10, COLGALT1, PRKAG2, PTPRF, ANKRD1, MECOM, CCN4, SF3A2, PPP1R35, ADAMTS9, JAG1, STK38L, NXN, SERTAD2, PNN, SMOC1, BCAT1, ANKRD37, CTSK, MATN2, METTL5, SLC16A4, N4BP2L2, ALDOC, CFAP410, UBA7, RGCC, CDCA7, RYBP, TMEM187, ZFP36L2, LIMS2, TNFAIP6, DRAP1, EFEMP2, GALNT5, AARS1, CAV1, C1R, EIF4E3, MND1, ACLY, SLC4A7, A4GALT, TCEA2, PLK1, CLINT1, TIAM1, DBNDD2, ASB5, GSTO1, CNN2, HES4, PTGER4, CD59, DHX9, ECI2, PLXNA2, FAM171A1, HSPB1, NUP62, CLTB, MYO19, PLAC8, TROAP, MXD4, HSP90AA1, SNRPG, PRRG1, GNL3, HSPA1A, SMS, SORBS2, RPS6KA2, KLF13, PSME4, ARHGAP21, CBLN2, CCNF, FLG, UGP2, ALDH4A1, ACTC1, MRPL17, BHLHE40, NCAPD3, RNF24, ARMCX2, PLPBP, ZFAND2A, C1GALT1, ITGBL1, LASP1, NFIL3, SPIN4, CYB5R2, CFLAR, ALG8, EXOG, UHRF1, HEG1, HNRNPAB, INPP5E, H2AX, PPP1R2, AEBP1, ANGPT2, PTGR3, CCNB1IP1, PRRX2, SYNJ2, TUBB4B, MEST, LIMCH1, NID2, LAYN, OAF, REV3L, COL8A1, CANT1, PPFIBP2, UBAC2, FAM20C, SHC1, PPP2R1A, COL5A1, EDNRB, HERC4, SPRED1, UAP1, TUBB3, SNX5, CALCOCO2, UBE2H, LAPTM4B, HLA-E, EPAS1, NCEH1, TPR, TIPE3, LMO2, FBXO32, ABCC4, COL6A2, INAFM1, ADM, RAD51AP1, GGT5, CDC42EP1, NUP35, PHF19, DLC1, PRR11, STEAP1, TBX3, TFPI2, TRIM28, ADH5, TCEAL1, SMTN, RNF217, EGR1, ARHGAP22, TTC3, NSUN2, GPX4, TMEM204, LRRFIP2, DLGAP4, TUT4, MFAP4, TYRO3, KCTD10, MORF4L2, CD14, LDB2, HMGN2, TXNIP, RETREG1, ALDH3A1, ARHGAP44, NEDD9, CD302, PKIA, PALLD, RCAN2, LHFPL2, MAT2B, CXCL12, IFI44, DEF8, HCFC1R1, CBX5, SNRPN, SMC4, SPTSSA, OPLAH, FTH1, DLG4, CCNY, CENPN, LMCD1, ADAMTSL4, DLX5, DGCR6, SOX9, SH3BGRL3, CRYAB, CKB, UCHL3, IDH1, CENPF, ILK, SELENOP, RHBDF2, SORT1, RBPJ, GASK1B, USP53, VPS51, ANXA6, CD68, MMD, RAVER1, FBXO6, TENT4A, SDF2L1, FBLN2, LHFPL6, EXO1, SPC24, CALML4, PTK2B, FMO2, PIMREG, SMAD6, BCL7C, STK24, BAIAP2, PLAUR, CYBA, TFPI, VMO1, TP53I11, HIP1, RANBP1, ISG20, GNG11, MUC1, NUDT18, SVIL, FER, MAP3K8, RUSF1, GPRC5A, RFC3, LEPR, NRP1, TUBB2B, ISM1, TIMELESS, ADK, HYLS1, PAICS, ANG, MLLT11, GDF15, GRINA, EPHA2, APOL2, INPP4B, ANLN, ARL6IP1, UCK2, ALAD, CCND1, TPST2, SLC25A23, ARPC3, RTTN, NT5C2, CDC123, ROR1, ACADVL, JUN, TRIB1, TIAM2, C1orf54, ABI3BP, MARCHF2, ASAP2, MPRIP, NGF, PCOLCE2, FBLN1, CRIP1, PUM3, STX12, RAB11FIP1, PORCN, ECHDC3, RPL9, TUBG1, GBP2, NDN, PRRC2A, PPRC1, KRT34, TMEM131, NDC80, PIEZO1, DCXR, SUMF1, E2F7, LGMN, NR1H3, ANXA1, ANGPT1, IL6, MCM5, HNRNPH2, NUCLEOLIN, SERPINF1, GALT, SETMAR, MRAS, NOP53, ACTG2, KTI12, LMNA, PEX5, COL8A2, MCM10, FBXW4, SH3PXD2A, PGM1, IRAG1, CKAP5, TMEM150A, PRICKLE1, ZFP36, CAVIN1, SPOCK1, SOX18, MALL, SLC2A9, CAT, EHBP1, TNPO1, KYNU, STAT4, GLIPR1, TPX2, SOX4, PCK2, PYGB, PDE7B, SLC6A11, C1S, DOCK2, DNAL4, TUBA3D, SRRM2, RHOB, HSP90AB1, OTOGL, TUBA1A, ADARB1, EXOSC4, NEMP1, FEN1, TMEM47, SLC38A2, ALDH3B1, KIF4A, CYP39A1, PLCB1, SLC38A4, RAP1B, ADH1B, NDUFA13, PLGRKT, RPS29, CDR2, DGKI, ZNF358, PDE4B, HSD11B1, DHRS7B, DDIAS, VGLL3, RTN2, IRAK3, DHX15, STAT2, MYH11, PTBP2, CDH2, NDP, FOXQ1, LARP6, CPA4, COPS8, IFNE, MGST2, UQCRC1, SOCS2, H2AJ, DENR, ARL6IP5, STAMBPL1, HNRNPH1, CLCF1, HMBS, RHOD, AFG2B, CENPW, TSHZ1, NAB2, POLQ, LMF2, TBCK, SLC48A1, KIAA1549L, CZIB, PDLIM1, LIN9, KLHL3, DCN, NUB1, MARCHF4, HPS5, CCT7, MTHFD2, CSTF3, SLC1A4, CHMP3, CLDN11, PRC1, P3H3, KDELR2, FHL1, HROB, TRIM13, AHR, RGS2, NME5, ORC6, FZD5, IFI6, FAM89A, ERH, NCAPG, MAP6, MAP2K3, BZW2, MCL1, GGH, PEDS1, SLPI, KIF14, CREB5, TXNDC5, HSPB2, SEMA3A, VIT, NRBP2, PSD3, CYP2U1, NRG1, FPR1, PCDH18, MICAL2, ACSS2, WBP1L, SOX11, HACD2, APBB3, SUSD2, ENC1, NUP155, LRRC17, MPC1, ALDH1B1, STX6, RFTN2, ASS1, CD24, NUP188, CYP4X1, GLA, AURKA, NT5E, ETV5, PPFIBP1, MAPRE2, TTYH3, RAB3B, CDKN1C, FZD4, RPL31, ADAMTS6, GDPD5, ITGA5, AURKB, CCNB1, RABGAP1, ITGA2, FMO4, NRIP3, DPYSL3, ANXA11, GPC4, DEPP1, PRR16, KIF2C, YPEL3, CHTOP, DUSP22, KHDRBS1, SORBS1, LEPROT, STMN2, TAX1BP3, SCD5, TANC1, POLE2, RAB11FIP3, HNRNPUL1, CTSL, CHST7, GCLM, FOXO3, POP1, SNX6, SLC4A4, TYMP, GBP1, TRIM68, MATN3, CCDC92, FOS, NUF2, PRELID1, MKX, KANK1, CSNK1A1, GRAMD1A, ADH1A, SRSF2, IGF2BP3, AZI2, PTTG1, HMGB2, PAPSS1, CHMP2A, EYA1, DCLK1, GREM1, CDKN2C, HIF1A, DMPK, ISOC2, ATL1, LYAR, SERF2, CCNB2, FOXM1, PSMG1, ZBTB16, STAT5A, SAPCD2, DECR2, LMOD1, RNASET2, C1QBP, BUD31, CNOT3, VASN, GABBR2, CDCA4, TOP2A, HPCAL1, ARIH2, RASL10B, CCDC106, PPP1R14A, LRR1, HOXA9, RRAS, SERPINB2, HAT1, LRP8, GPM6B, FAM13A, PSMC3IP, SCRN1, GMPPB, PLAAT4, MAFB, LYSMD2, ALDH2, NUP205, DAB2, RFTN1, LIMA1, TRAK1, GPD1L, EBP, EFHD1, TM6SF1, OSER1, ZBTB47, UBE2E2, POSTN, CPEB1, DENND10, POLR1C, CBFB, WTAP, CRBN, SVEP1, GLRB, CORIN, SELENOM, FIP1L1, PLS3, TAGLN2, ADIRF, PPP1R14B, GTF2H5, TMED9, MTARC1, CEP55, CHST3, SBSPON, WWTR1, PSG3, STON1, NCOR2, NINJ1, HSPA9, CCT6A, NPR3, PDCD1LG2, SKA1, DLGAP5, DONSON, LPXN, TMEM98, HDAC2, ZWINT, SLC66A3, THNSL2, CENPK, NT5DC2, EMP1, RPL26, NUPR1, TM4SF1, KLF15, SCNN1A, SMOX, JAZF1, SMARCD3, DKC1, ENO2, LRRN3, TUSC3, FGF7, CD44, FHOD1, ADAMTS2, PACS1, APCDD1L, TLR4, SRPX2, ACAN, CERS6, NTM, TCEAL4, PCDH7, GSN, CCL26, PYGL, CIART, PPARG, BTG2, PDE1A, B4GALT5, ATAD3A, TMUB2, LPAR6, LFNG, NUDT6, GPX3, KCNMA1, PHLDA1, CDCA3, TINF2, IFT52, LAMA5, PIK3IP1, OLFML3, TMEM171, C11orf87, SLC1A1, PLEKHO2, SPDL1, SOX13, KIF15, TAGLN, FXYD6, TANK, AP1S1, HSPA8, SNRPA1, RUMY2, UGCG, IFITM1, C1RL, PKM, CSRNP1, ADGRG1, SLC38A5, SERPINE2, TRIB3, EIF3H, GRPEL1, CDCA8, CCDC68, ASF1B, APP, FANCI, SP110, ART3, CASTOR1, HS3ST3A1, ENAH, WNT5A, COMMD6, UBE2L6, FSTL3, ABHD4, HADH, RPA3, TTC4, NOLC1, PGD, CBS, PGM3, TMEM254, ITSN1, TNC, YPEL2, PDGFD, DLX1, MRAP2, COX17, IFI27L2, CBLB, KRT19, AOX1, SRRM1, TACC3, ATF4, STRADB, SH3BP5L, LXN, ADAMTSL1, IVD, FGF2, SPINT2, ITIH3, IRAK2, POFUT2, LZTS1, LRRC8B, CTPS1, PITPNC1, ANKRD35, SAA1, HMOX1, NEIL3, ZMYM6, PRKD1, PSMD2, SIAH1, CRISPLD2, NETO2, TBC1D16, SSBP2, SERPINH1, HPRT1, GOLGA4, NMB, INO80E, FAIM, SMOC2, MCM2, CEBPA, CTNNAL1, SIDT2, CENPT, SNRNP70, SLC41A3, RECK, IRS1, CTSZ, COL6A3, SPHK1, NENF, SWAP70, RIPOR2, RPL10A, MANF, MYO6, EPS8, CDCA2, CD248, MRPL14, DTL, TXNDC12, GOLGA3, TNS3, RPS24, CLIC3, ZHX3, NPSR1, SLC22A4, CEP162, ZEB1, MFAP5, CRIP2, MMP23B, ADD3, PRMT6, MTSS1, TMEM45A, ESM1, PPT1, MT1M, RAI14, KRTAP1-3, NSMCE2, SGK1, SMIM29, GDF5, PRKAB2, FGFRL1, CDC25A, IRX3, TMEM43, EGFR, CSRP2, EZH2, ACTA2, FAM110B, LACTB, MFSD1, GSPT1, ENG, DNMT1, SLC40A1, OMD, MAD2L1, AKAP13, CKAP2, DCBLD2, RRM2, COPRS, ASNS, ACSL1, TMEM59L, PLIN1, GSTA4, CNOT9, IGF2, HSPH1, CENPV, RAP2A, C1QTNF1, DOCK10, RNASE4, VEGFC, ASPH, DUT, THY1, ME2, RCAN1, ADAM19, CIP2A, MUSK, CSTF2, B3GALT2, PDXK, TRPM4, VCAN, TPM2, OSBPL5, AMD1, DHRS3, ZDHHC9, SGO1, GALM, TMEM64, SMC2, RNF115, APOBEC3B, PTGES3, ARRDC2, CTSF, GSTK1, HAPLN3, LAMA1, SFRP1, KCTD5, KLF9, TSPAN18, EPHX1, GLS, HOMER3, COPB1, CXCL16, BUB1, SLC46A3, MPP4, P3H4, SAT1, RECQL, THRA, SRSF5, PEA15, STAT1, PLEKHA1, RASL11A, LMBRD1, NUAK1, SPC25, PAMR1, MT1X, SAC3D1, PROCR, DCK, CKS1B, ARHGAP10, GCNT1, HJURP, OLFML2A, VDAC1, RAC2, CTDSP2, TMT1A, FAM107A, NUSAP1, LGR4, CCNG2, HCFC1, SSR1, STK26, BAX, MTFMT, CLCC1, CYB5B, SLC9A9, ID1, PDE5A, ADAMTS7, FLRT3, OCIAD2, CRABP2, PLAT, PKMYT1, HES6, PLK4, SURF4, BOLA3, PROS1, TNFAIP8, UST, CIMAP1D, BNIP3L, NCAM2, QSOX1, PDPK1, FBXO17, DDX10, NINJ2, PRUNE2, CTSO, PA2G4, SAP30, EML3, THBS3, CMTM6, TMEM175, GAP43, CFH, BEX3, KAZALD1, SLC25A5, STK32B, HNMT, CDC25C, SLC44A1, GPX1, SSB, PNPLA2, PSMD14, ABCA8, TXNRD1, FAP, TASP1, CARD10, NDUFV2, AXL, ACOX2, JPH2, PDCD7, NUP160, CCDC107, HNRNPA2B1, VCL, AFAP1L1, MYL5, THOP1, PIK3R1, RFX5, CEBPG, SDC1, CCL2, RAB5C, TUBA1B, SSH3, F2RL1, ZP3, STAT6, CAMK2N1, CALB2, GHR, SLC1A5, LYPD1, ECT2, LY96, ABCC3, TMEM130, COX7A1, STOML2, ECI1, CMTM4, COPZ2, MEIS1, DSTN, RGMA, SOCS5, MKNK2, SRP9, HMMR, ENDOD1, ETNK2, UBE2E3, NEK2, E2F2, FMO3, CDCP1, STK38, SLMAP, GMNN, NCKAP5, ADCY3, RACGAP1, TMEM158, RAPH1, COL6A1, GADD45A, ZNF268, MT2A, DPP7, LOXL4, GADD45B, CTHRC1, MYL9, PLOD3, UBE2T, SH3BGRL, CDC42EP4, HSPA2, BZW1, EFHD2, HMGN1, MFGE8, CLDN14, SGO2, TMEM91, NELFB, ECHDC2, TRNP1, BDNF, NFIX, BMP2, LSAMP, TNIP1, NEXN, H4C3, FOXD1, CNFN, DNAJC9, PIR, HELLS, STMN1, ELF1, RARS1, IFITM2, MYDGF, BIRC5, CCDC34, GMDS, TGFB1I1, HMGA1, PAPPA, BAMBI, RGMB, ZDHHC3, HADHA, PARVB, MRPL33, MCFD2, SSPN, ACVR2A, PLOD2, GLT8D2, KRTAP1-5, WDR4, TRMT5, AKAP11, GCHFR, NNMT, ADRA1B, MSRB3, SLC1A3, ZMAT3, LOX, PLD3, RPS27, PSMD12, PRIM1, GPER1, YIF1B, GAS1, CDC45, TIMP4, CACYBP, CHSY3, KLHDC2, KIF20A, SHISA2, ALPL, CLEC3B, GLRX3, FAT1, TMPO, SNTA1, MLPH, WASHC1, LBH, RAB27B, CPM, ID3, IGFBP5, ARHGEF35, PRMT1, ZFYVE21, DDX39B, ADAMTS1, TNFAIP3, RPL12, POLR3A, MCM4, RUNX1, ILF2, RPS7, MGP, MAN1C1, ERCC2, OIP5, SIX1, WDR19, DCTN1, S1PR3, RWDD4, ADPRM, RNF144B, LRIG1, RRM1, EIF4G1, IFRD2, TEX2, JUND, DDIT3, MAPK3, UBASH3B, CREB3L2, KIAA0513, COMP, TTK, CTDSPL, HBEGF, NET1, ID4, GAS6, PTBP1, TENM3, WDFY2, SLC8B1, KIF18A, GPR68, ERCC1, SCARF2, CDK2, CALN1, POLR2C, SPAG9, FMOD, MCM6, PLXNB1, ANGPTL2, SLC38A1, ANPEP, WASF3, PITHD1, MSRB2, TENT5B, PHOSPHO2, PON2, MT1A, RPL39L, MID2, CENPM, DACT1, HAS2, CENPA, IGFBP3, PLPP1, OSBPL1A, NICN1, TK1, PODXL, RANBP3L, RAB9A, RNPEP, GSTM2, SCHIP1, ACSL5, ACOT2, HNRNPH3, KPNA2, FMN2, RASD1, BCL3, H2BC12, RTL10, NAPRT, GFRA1, BCL10, PPM1L, FANCD2, GSTM3, TBX15, GPSM2, CEP41, MMP7, ECM2, GK5, TCTA, PPP1R21, ITGA1, DEPTOR, FJX1, PCSK5, PROSER2, CYBRD1, FTSJ1, SERPING1, AXIN2, RRBP1, ARCN1, UFC1, BDKRB1, ARHGEF3, CDCA5, CDK1, SETBP1, C2CD2, WFS1, TCEAL3, SH2B3, MMADHC, ATP1B1, YIPF3, TPM1, HNRNPD, CENPL, BRINP1, TP53INP2, CEMIP, GLDC, TPD52L1, ENOSF1, CISD1, GREM2, BLVRB, DBI, ROR2, ARL2, R3HCC1, FOSL1, INTU, JAM2, EPHB6, SYNCRIP, PFAS, ARHGAP39, TGFBR2, WRNIP1, NUDT16, LMNB2, TFB1M, FKBP11, PRCP, MYOM1, PNMA2, RAD54L, RPL23, TM2D1, RAMP1, TMEM205, H2AZ1, SPSB3, STAT3, MXD3, PRDM8, VSIR, RPL29, TRIM22, UBE2C, STIP1, SEC16A, HOXA4, AAMDC, NTN4, IER3, CDC42EP5, STIL, RAB31, MSRB1, UGDH, UNC93B1, CAPRIN2, TBL1X, AGAP6, LAMB1, TSPAN31, PRPF3, HNRNPM, EXT1, LSM5, MDC1, POPDC1, PPIL1, H1-2, IDNK, RPS4X, CDC20, KCNB1, C1orf122, DNAH2, KLHL22, NEK6, LIG1, PRKCA, SERTAD4, CST3, FKBP5, CAPS, C19orf12, LYRM1, PC, BCL6, TOB1, NMT2, CYB5A, GTSE1, TP53I3, COMT, ATN1, IFNGR1, PRNP, HAPLN1, NREP, COL15A1, SLIT3, COLEC12, POLR2D, FBN2, ST3GAL5, RRAGB, SMAD3, RAB11FIP2, SLC26A6, CORO6, CIDEC, ASAP3, DHCR24, TMEM200A, ATAD2, KCNK6, PCLAF, BCAT2, GINS2, SARS1, SYNE1, SLC14A1, SLFN11, S100A11, MOCS1, TTC39C, FZD1, APOB, C14orf93, IMPA2, ALYREF, KAT6A, CSE1L, RAPGEF1, PODN, ZNF395, CLIP3, FCRLB, SYF2, FXYD5, SERPINA3, SLC16A5, WHR1, CES1, ACOT1, ACKR3, HSPB3, TSPAN9, NSMF

Column: 13287_2022_2726_MOESM4_ESM.xls-Additional_file_4-GeneName
Genes (1769): KLHDC2, NUMA1, GK5, NDUFA13, SLC26A6, MAP6, CCDC68, AARS1, OLFML3, TCEAL3, C1GALT1, ALAD, LRP8, BUD31, CORIN, PTGER4, KIAA1549L, NEK7, PTBP2, GRPEL1, RPS27, FOXC1, TUBB2B, UNC93B1, HJURP, COX7A1, ACAN, IDNK, MCFD2, BDKRB1, CDCA8, CEP41, CD59, SORBS1, KLF15, NPR3, DPH5, PALLD, GLIPR1, CENPW, RTTN, DPP7, NPAS1, STK38, BCAT2, NETO2, NUDT18, UQCRC1, CBX5, DOCK10, INO80E, HCFC1R1, ZFP90, GPAT3, CENPK, MID2, NMB, MUSK, ACTA2, SCD5, GGT5, CKS1B, ADCY3, FHL1, TMEM130, HROB, CDC123, SLC1A5, TMEM175, UBA7, PFAS, ABHD14A, NCAPD3, RARS1, SVEP1, SBDS, SNX5, HNRNPH2, SH3PXD2A, CREB3L2, PPM1L, PTK2B, PARM1, S1PR3, FRZB, SERTAD4, LMF2, MAPK7, DKC1, IFI27L2, AFG2B, LGR4, ALDH4A1, TMEM171, ARHGEF3, ACTC1, CYB561A3, YPEL3, TGFB1I1, MT1M, SERPING1, SAPCD2, NOP53, NDUFV2, GTF2H5, TRIM28, COPS8, GTF3A, FZD4, UAP1, ACOX2, LAPTM4B, TP53I3, PTPRM, EPS8, LAMA5, CRISPLD2, LEPR, ZMIZ1, CHURC1, ART3, ADPRM, ALDH6A1, HSD11B1, NUP62, KIF20B, SVIL, EXOSC3, CYBRD1, POC1A, PCK2, MFAP4, SIDT2, TM6SF1, CTNNB1, BLVRB, PNMA2, NPSR1, P3H3, TNFAIP3, FAM110B, HMGN1, FNDC1, FBXO6, GLT8D2, GDF15, SGO2, EFHD1, TM4SF1, SERPINH1, PDE5A, SRP9, LGMN, SHISA2, CKAP2, PAICS, GNL3, PIK3R1, C2CD2, LIMA1, NDC80, LEPROT, PTPRF, BAX, CHTOP, HCFC1, C1R, H2BC12, MMP28, OSBPL1A, STOML2, TLR4, PA2G4, SOX11, ACTG2, STAMBPL1, TPR, SLPI, PISD, SRRM1, RNPEP, C1S, COMMD6, PEX5, UBAP2L, PTGES3, PKMYT1, STON1, ATAD2, ID1, LMOD1, PPP1R14A, SCRN1, PLPBP, ECI2, ABL1, KDELR2, PSME4, SMAD3, UGDH, CRBN, TIAM1, MGP, NCALD, PTGIS, ERCC1, KIF4A, HEG1, B3GALT2, RASL11A, CD14, IGF2BP3, KIAA0513, STEAP1, RETREG1, PALM, E2F7, PMP22, CFD, PARVB, CYP2U1, POLR2C, C5, TPD52L1, TSHZ1, PAPSS1, GSTM3, GOLGA3, IVD, LSM5, SLC14A1, ODC1, ZWINT, UST, KIF23, SNRPN, CENPN, MSRB3, ARPC3, NUCLEOLIN, WDR4, NID2, DDX39B, PDK3, ACSL1, NUP88, STAT3, APBB3, TIPE3, GCHFR, COLEC12, CDCA5, RAPH1, CDK2, JUND, CEP55, TMEM204, SLC25A23, TMT1A, MKNK2, NFIX, MCM6, TAGLN2, PIEZO1, RPL12, BIRC5, CHMP2A, GINS2, ALDH1B1, FSTL3, LMCD1, SMG1, HEXB, LYPD1, TCTA, CCT6A, LIMCH1, PRC1, NME5, SGK1, IRAK2, CCNG2, ASS1, RPS15, NEXN, SEC16A, RUNX1, CHSY3, JPH2, CLIC1, CSRNP1, INAFM1, CSRP2, RNF24, ASB5, CNOT9, RAB11FIP2, DCK, NEK6, MKX, RPL39L, ADH1A, MRPL12, CDCA4, DHX15, NEK2, HSP90AA1, AMD1, PRUNE2, SCARF2, EPHB6, BCL6, CYB5B, POLR2D, TACC3, ITSN1, DHRS7B, ADAMTSL4, SAC3D1, DNAL4, ACKR3, RPL10A, N4BP2L2, CKAP5, C19orf12, SPOCK1, CCDC106, NICN1, UFC1, MEDAG, TMEM47, PPP1R3C, IMPA2, WASF3, HS3ST3A1, ARIH2, GTF3C1, FAM171A1, CTPS1, SH3RF3, OMD, AFAP1L1, TIMP4, PCOLCE2, ABCC4, KIF18A, TRIM13, ANGPTL2, IER3, SH3BP5L, UCK2, TBX15, TIMELESS, CENPT, VPS51, TMEM150A, PDLIM1, PRKAG2, UBAC2, FXYD5, FEN1, GCLM, CALML4, LRRC17, HS1BP3, HSPD1, MET, FAP, LOX, LFNG, SPC25, COPZ2, CD302, CMTM6, SMS, MID1, RAB11FIP1, SRPX2, HNRNPH3, PORCN, ADAMTS1, HAPLN1, UBE2H, ATP6V1G2, ADAMTS9, R3HCC1, AKAP13, PPP1R14B, PRPF3, THBS3, PPP1R2, PBK, GDPD5, ZNF395, UBE2C, NMT2, PCDH7, WFDC1, PDGFD, CAMK2N1, OTOGL, RUMY2, DHX9, TCEAL1, PCLAF, RNF103, H1-2, FGF2, SSR1, PRMT6, TUBA3D, UBASH3B, FAIM, CEBPA, HIF1A, CIART, HAT1, FGF5, KRTAP1-5, SPRED1, KLHL22, HIP1, SLC44A2, SUSD2, FIGNL1, PFDN5, PDCD4, INPP5E, MYOM1, ISOC2, UBE2L6, PRKD1, GPSM2, GALT, ANKRD37, POLQ, DECR2, TOP2A, MLLT11, EDNRB, KHDRBS1, OSBPL5, HACD2, LMNA, TROAP, SLC22A23, INF2, WWTR1, TMEM131, ALDH3B1, STK26, UCHL3, ANPEP, FOXD1, TFB1M, IFITM1, HPS5, HYLS1, RAB3B, ADHFE1, SLC16A4, TPST2, ARHGEF35, KPNA2, PITPNC1, AGAP6, TBL1X, ITGA1, COPRS, SLC48A1, PCNA, NAPRT, IRS1, LBH, ABCA8, TTC3, RAB9A, SESN1, FMO3, TMTC1, LRIG1, TBC1D16, CAVIN1, GRAMD1A, MFSD1, CABLES1, SPDL1, FPR1, CTDSPL, SNRPA1, SPC24, SLC22A4, SNRPG, CEBPD, GASK1B, SDCBP, CLEC3B, RNF19A, REXO2, TFDP1, NET1, SSH3, NUB1, ERCC6L, LMO4, ADGRG1, DUSP1, SFRP1, LYSMD2, MMP23B, EXT1, CEBPG, VMO1, SPIN4, TUBA1B, GADD45B, HBEGF, ARL4C, MCM7, MND1, NR1H3, OAF, HMMR, CMC2, PLOD3, FNBP1L, HSPH1, PUM3, THRA, CLIP3, HLA-F, SACK1D, SYNCRIP, PRELID1, GPD1L, CHTF18, ENC1, KRT19, ANG, CDCA3, UBP1, C1orf54, FOXN3, CYB5R2, RWDD4, EVI2A, DBI, NFKBIA, ERCC2, GPX1, MANF, TUBG1, PKIA, FBLN2, PPRC1, UHRF1, GPRC5A, CSTF3, SMTN, ATF4, AKAP11, TUBB, PLAC8, CMTM4, CYP27A1, RHBDF2, GTPBP4, IFITM3, SSH2, ASAP2, SOX9, CTSK, LARP6, RAD51AP1, HES6, FKBP5, HOXA4, DNMT1, MATN3, SLC40A1, CXCL12, NRIP3, KYNU, BOLA3, BBS1, RUSF1, NT5E, TRAK2, GDF5, ZNF277, SERTAD2, ECT2, NT5C2, PLEKHA1, ZDHHC9, SETD1A, DCLK1, TMEM45A, DDIT4, CYB5A, COL5A1, FBLN1, SLC27A3, IGF2, ACSL5, YIPF3, COLGALT2, ADRA1B, TOB1, DLGAP5, STMN1, PLCB1, PRRX2, PIK3IP1, EBP, GPX4, FIP1L1, RPS6KA2, TPX2, PRMT1, VCL, NNMT, SNX6, GAS1, LSAMP, ADAMTS7, FOXQ1, DEPTOR, TCEAL9, CACYBP, GABARAPL1, RAI14, EPB41L5, TMEM59L, CDC25A, SORT1, FOS, HNRNPM, DCXR, PPARG, SCNN1A, SLC46A3, RFC4, ADAMTS6, FHOD1, PGM3, ACVR2A, GCNT1, NRG1, MAOA, TRPM4, GBP1, SELENOM, IRAG1, SORBS2, DACT1, DLG4, IGFBP5, RRBP1, TBX3, PSMC3IP, HAS2, SPTSSA, HLA-E, MMP2, CDR2, TSPAN9, THOP1, NXN, DTL, SSPN, PLK1, RFC5, COL15A1, MTSS1, MTHFD2, QSOX1, LPAR6, NPC1, NRBP2, AURKB, MAP2K2, MAZ, RYBP, AXIN2, LMO2, RTL6, EIF4G1, PHLDA1, RNASE4, PLIN1, NTN4, RAP2A, CTSZ, ACOT1, SERPINE2, TUBB3, CNFN, KCNJ2, SDC1, FRMD6, DDIT3, IGFBP2, PLXNA2, ITIH3, ZHX3, NUP160, SNTA1, ECM2, GAP43, GSPT1, RGMB, DOCK2, UGCG, TRMT5, CZIB, FZD7, SNRNP70, MOK, HOMER3, MAN1C1, SRSF5, COPB1, KRT34, SLC25A5, SLX9, CKAP2L, ZFYVE21, HMGN2, TM2D1, FZD5, FMN2, RHOBTB3, DLX5, PLAT, PSD3, MCM2, IRAK3, RECQL, TRIB3, LAYN, LRR1, B4GALT5, SERPINA3, NAB2, PCSK5, MUC1, FAT1, NCOR2, JAG1, CCT7, TINF2, OPTN, SYNE1, USP1, ALDH3A1, ILF2, FGFRL1, CCND1, CARD10, CDC25B, CTSL, UBE2T, C11orf87, CNN2, KCNK6, PRICKLE1, PRCP, TMEM158, DEF8, TPI1, ADARB1, CYP39A1, GHR, SOX18, EIF4E3, IDH1, ADK, DSTN, EHBP1, ORC6, NCEH1, DUSP22, GSTM2, LMBRD1, CEMIP, CLIC3, SBSPON, PPT1, CCNB2, PACS1, FTSJ1, CENPE, CREB5, CDCA2, PGM1, REV3L, LZTS1, HNRNPH1, ADAM19, PLCD1, PEDS1, YPEL2, PRIM1, P4HTM, AP1S1, KCNK2, ZP3, PDCD1LG2, KAT6A, HDAC2, SLC9A7, SAT1, BDNF, PPFIBP1, SMOC2, PLEKHO2, MELK, SUMF1, MMP7, KCNMA1, LASP1, SERPINB2, PNPLA2, ME2, DPYSL3, STK38L, COL8A1, PLPP1, CLINT1, GMDS, PTBP1, SMIM29, FOXM1, PLS3, CBLN2, P3H4, DLX1, HERC4, FGD1, NAV1, BEX3, EFEMP2, TNIP1, SEPTIN5, APOBEC3B, CSTF2, TTC39C, CLDN14, MSRB1, GLDC, TGM2, ECHDC2, RAB13, ACOT2, ARHGAP22, CUEDC1, ITGBL1, SNRPA, NRP1, ASPM, MRPL14, GJA1, TNPO1, HOXA9, AOX1, TSPAN13, NGF, CST3, FCRLB, UBE2E3, CLDN11, SRSF2, RGMA, TNFAIP8, SMARCD3, KCNMB1, MPLKIP, TRIP13, SYNJ2, PLAC9, CAPRIN2, ID4, POPDC1, ECH1, PLAUR, HADHA, PDGFRL, TEX2, TUBA1A, THY1, ADIRF, TMEM64, SLC2A9, AGTR1, CDKN1C, CES1, LDHA, CCDC107, IFI44, RASL10B, WNT5A, SLC38A5, TMEM205, CCNB1IP1, HNRNPA2B1, COLGALT1, PHOSPHO2, LPAR1, FTH1, SLC44A1, WDFY2, PLXNB1, TNC, MAFB, PRR7, SMAD6, LAMB1, PDPK1, TMEM98, RABGAP1, CIP2A, CLCC1, PC, LXN, WDR19, DCN, NCKAP5, TRIM22, RPS4X, ACADVL, PPP1R21, EGFR, HSPA2, TMEM187, TSPAN3, OIP5, ST3GAL5, PKNOX1, NRP2, TTYH3, ANXA6, LRRFIP2, ADAP1, SLC1A3, BCL10, CENPL, HSPA1A, CD248, CTHRC1, LOXL3, TP53INP2, CCL26, MT2A, RAC2, C1orf122, ZFP36L2, MAD2L1, SLC4A4, CD68, MEIS1, TMBIM1, OCIAD2, HSPB1, ERH, PRKCA, FBXO32, SLC20A1, MAP1LC3A, ADAMTSL1, SLC1A1, OPLAH, GBE1, SDF2L1, ARHGAP10, MMD, ABCC3, NFIA, PLOD2, SAP18, CDC42EP1, CDC42EP4, UBE2F, LHFPL6, HPCAL1, OLFML2A, SAYSD1, CD44, FBN2, APOB, PLD3, APOL3, PRRC2A, TASP1, DDR1, GTF2F2, PDE1A, JAZF1, RPL23, CYP4X1, GPX3, CALCOCO2, FBXO5, RASA1, MNS1, EML3, BZW1, ANLN, GSTA4, LOXL4, EFHD2, CFH, ECHDC3, MFGE8, LIN9, MBNL2, DLC1, KANK1, HSPB7, EVI5L, CBLB, DGCR6, MRPL3, BMP6, METTL5, PROCR, WASHC1, APOD, MCM3, CENPF, DENR, WBP1L, PSMG1, MXD3, TENT5B, NINJ2, CPA4, NSUN2, WTAP, CCDC86, MCL1, MGMT, BCAR1, COL8A2, SLC25A42, FLRT3, FBLN5, MRPL17, FASTKD2, FLOT2, MARCHF4, KLF13, SLC38A2, ARL2, SLIT2, SPRY1, C1orf198, HELLS, ARMCX2, AHR, FBXO17, TMEM106C, TCTN1, TCEAL4, KLHL24, STMN2, ENDOD1, KIF2C, S100A11, GMPPB, STAT1, SLMAP, HMOX1, PDE4B, KIF15, ZDHHC3, CCN4, SLC1A4, ISG20, SELENBP1, CLTB, SPHK1, IRS2, MRPL33, IFNE, MPP4, NEIL3, SLC38A4, MYL5, RECK, ZBTB16, AAMDC, PRDM8, DHCR24, RAB11FIP3, SLC8B1, KIF20A, NUDT16, TMEM184B, DNAJC15, OPN3, APOL2, ARHGAP21, FAM13A, CLPTM1, ANXA1, HSP90AB1, NUAK1, RAB31, GPER1, CDKN2C, ARHGAP44, FOXO3, PKM, RFTN2, TMEM200A, PDXK, GFPT2, PAPPA, GTSE1, SPSB3, COA5, ARRDC2, SIX1, C1RL, TSPAN18, PSMD12, PLAAT3, ARHGEF19, TSC22D3, MAP3K8, ARCN1, TAGLN, TXNDC12, WDR41, GBP2, WTIP, TYRO3, CFAP410, TPM2, UBE2E2, RPL9, HES4, CCDC92, CSE1L, KTI12, VASN, HNRNPAB, TUBB4B, PROS1, ACLY, B3GALT4, LYPD6, AKR1B10, RFX5, HDGFL2, PARPBP, GNG11, SLC66A3, PTGR3, AEBP1, ZFP36, TMUB2, CTSF, RHOD, GLS, NUSAP1, PITHD1, MCM4, PODXL, TSPAN31, ANXA10, YIF1B, H4C3, PPP1CB, CASTOR1, E2F2, SH3BGRL, NREP, GREM1, EZH2, MICAL2, ARHGEF6, LIMS2, MAP2K3, MDC1, CCDC34, UROS, MACIR, FMO2, EYA1, RCAN2, ITGA2, RAB5C, WRNIP1, SYF2, SIAH1, LRRC8B, SLC41A3, ILK, SAA1, SAP30, EXOG, MT1A, TMPO, MARCHF2, ENAH, RGCC, EGR1, ZEB1, HMBS, PPFIBP2, SOX4, FAM107A, SMOC1, RSPO1, GPNMB, ADH5, CRIP2, PNN, IFT52, JAM2, SETMAR, RRM1, CDC25C, ERRFI1, SPAG9, FKBP11, DDIAS, VCAN, PSMD2, KRT81, RACGAP1, LYRM1, CXCL16, KLHL3, NPEPL1, CTSO, MSRB2, ZMYM6, MAPK8IP3, INTU, HNRNPUL1, RANBP1, H2AZ1, CHIC2, LHFPL2, RTN2, NUDT6, MT1X, ANXA11, FANCI, VGLL3, MSANTD3, NSMF, MALL, WHR1, LDAF1, RRAS, ESM1, CCNF, DAB2, VDAC1, PGAM1, ETV5, NUP188, SSBP2, DCTN1, LRRC1, FGF7, CNN1, ECI1, NUP155, DGKI, MAP3K7CL, RASD1, STX1A, NEDD9, GSTO1, CPEB1, STK32B, CRABP2, BCL3, XPO1, KIF11, TGFBR2, FERMT2, CALN1, PDE8A, ABHD14B, HMGB2, BCAT1, PDE7B, RRM2, TK1, STAT4, GLRB, NUF2, DUSP23, HSPA9, RPS24, FER, PIR, CAT, RBPJ, TMED9, TRAK1, TRAPPC1, SERPINE1, COL7A1, TP53I11, RGS2, STX12, GRINA, RPS7, SEPTIN4, ASAP3, MPRIP, ZFAND2A, COL6A2, ADH1B, CAPS, MATN2, STAT6, PTTG1, CERS6, AK5, TMSB15A, ZBTB47, PYGB, EBNA1BP2, KIFC1, RAD54L, ANKRD1, LY96, NDN, POLA2, PTN, TRNP1, IFITM2, COL6A3, PIGW, LEP, SHB, GPC4, ATN1, H2AJ, SOCS2, GOLGA4, SP110, RTL10, IFNGR1, SPRY2, RIPOR2, TUBA1C, BHLHE40, PDGFC, MYO6, BZW2, GGH, RRAGB, POP1, TPM1, C14orf93, BASP1, NUP35, FOXO1, ATAD3A, MYH11, NINJ1, TANC1, MCM10, CHST3, SLC16A5, HAPLN3, DBNDD2, LSM3, OSER1, SH3BGRL3, GLRX3, ELANE, SCHIP1, RHOB, KNTC1, ZNF358, GSN, WFS1, EMP1, PAMR1, SGO1, FZD1, PSME2, ATL1, ALYREF, TENM3, CNOT3, BUB1, MYDGF, FBXW4, TNFAIP6, SLC38A1, ABI3BP, NTM, DUT, HNMT, CANT1, MSH6, RANBP3L, POLR3A, KLK1, LYAR, H2AC18, VSIR, ABHD17C, IFRD2, SERF2, ASF1B, SNAI2, BCL7C, TFPI2, FANCD2, DEPDC1, PURB, ENOSF1, VEGFC, DAAM2, DNAH2, SRRM2, TNFRSF12A, MTARC1, NFIL3, LACTB, PNP, ST6GAL1, PROSER2, CDC42EP5, HSPB3, NELFB, TUT4, MMADHC, GABBR2, SLC4A7, THOC3, EVA1A, GLA, ASNS, TXNRD1, RAVER1, SKA1, COX17, KLF9, TYMP, JUN, ALG8, KCNB1, RFC3, TENT4A, ALPL, FMOD, FJX1, ANKRD33, SOX13, EPHX1, STIL, RPL29, LRRN3, RPS29, ALDOC, CORO6, RPS27A, PIMREG, GALM, CLCF1, STX6, CPQ, IRX3, IFI6, TTK, CKB, ISM1, DENND10, NOLC1, RNASET2, ACSL4, PPP2R1A, ALDH2, SMC4, UGP2, KRTAP1-3, APP, AURKA, EXO1, SLIT3, H2AX, HPRT1, CTDSP2, ASPH, TXNIP, ZNF268, BORA, STAT2, ETNK2, MYL9, MRAP2, KIF14, FAHD1, PPIL1, PRR11, DDX10, BTG2, ZMAT3, SPATA20, ITGA5, ID3, VCF1, KCTD5, PRR16, IGFBP3, CHST7, PHF19, CCNA2, SMC2, DDX39A, CDCA7, SELENOP, SPINT2, CRIP1, HLA-DMA, ARHGAP39, CPM, CENPA, MPC1, C1QBP, FCGRT, DRAP1, SOCS5, ELF1, SERPINF1, EPAS1, CSNK1A1, BRIX1, ENO2, GPR68, VIT, RNF115, CTNNAL1, PLPP4, CCT8, TIAM2, PRRG1, CCL2, DNAJC9, ACSS2, EIF3H, MAT2B, MYO19, SLC6A11, FXYD6, STIP1, NEMP1, C1QTNF5, BRINP1, SLC9A9, A4GALT, DCBLD2, UQCR10, CDC20, CRYAB, IL7R, PPP1R35, GFRA1, PYGL, TFPI, MZT1, CD24, NUP153, RPA3, PRNP, FMO4, NPIPB3, SHC1, MLF2, NME1, PLK4, CENPV, HNRNPD, SH3RF1, RAPGEF1, GADD45A, HSPB2, ADD3, CFLAR, MOCS1, AXL, DCUN1D4, TMEM254, KAZALD1, BUB3, NENF, RCAN1, RPP40, TAX1BP3, STRADB, SURF4, FOSL1, MCM5, TXNDC5, RAB27B, ORAI1, PDCD7, RNF217, CDCP1, LIG1, IL6, CDH2, USP53, RFTN1, BMP2, PFKP, MYO1C, NUPR1, PEA15, PSG3, MTFMT, CBS, GAS6, TMEM91, TBCK, LPXN, FAM20C, MECOM, THNSL2, NUP205, CIMAP1D, POFUT2, COMT, MRAS, MGST2, LAMA1, RGS4, ARL6IP5, TTC4, TMEM119, MXD4, NDP, PLAAT4, MORF4L2, ANKRD35, TMEM43, BNIP3L, TRIM68, CIDEC, CCDC102A, LDB2, AZI2, INPP4B, RPL26, ROR2, TNS3, BAMBI, DONSON, ENG, C1QTNF1, F2RL1, STAT5A, CYBA, FKBP1A, PODN, RPL31, GPM6B, CALB2, HSPA8, CKS2, POLE2, SH2B3, NCAM2, CENPM, PLGRKT, COL11A1, NBPF9, EPHA2, CDC45, SWAP70, CCNY, APCDD1L, TCEA2, CBFB, CREG1, PCDH18, MEST, CAV1, NT5DC2, ANGPT1, CHMP3, RNF144B, TFB2M, DCUN1D3, BAIAP2, TYMS, FAM89A, COL6A1, CISD1, PGD, PTH1R, VBP1, TANK, MFAP5, NSMCE2, LMNB2, MAPRE2, CDKN3, CA12, STOM, ANGPT2, FLG, EXOSC4, SRRT, SF3A2, SMOX, PABIR2, MLPH, PRKAB2, GREM2, ATP1B1, TUSC3, ADM, SETBP1, ABHD4, PTX3, HMGA1, STK24, DCUN1D5, GALNT5, GMNN, DIAPH3, POSTN, MGRN1, CEP162, COMP, ARL6IP1, DMPK, TRIB1, ROR1, DEPP1, POLR1C, MAPK3, NHS, DIXDC1, NCAPD2, RAP1B, PSMD14, RAVER2, GSTK1, CDK1, SSB, SEMA3A, SLFN11, CCNB1, HADH, MCUB, KCTD10, MME, CHPF2, DHRS3, NCAPG, ADAMTS2, RAMP1, PON2, DLGAP4
